Source: Rummagene, which extracts columns of genes from supplementary tables. Genes are given as human symbols even where the study used another organism, and not in the table's order.

Genes (14): ACTN2, ZDBF2, COL14A1, SAMD9L, KCNA4, LEF1, RASSF9, EN1, DCT, PMP2, ERBB3, OLFML1, GBP3, RGPD2
Column: SCT3-10-50.nxml--A_Schizophrenia
Caption: from a healthy individual revealed increased expression of several MHC class II‐associated genes (Table **3**)  MHC II‐related genes upregulated after clozapine treatmentENSG00000019582ENSG00000179583ENSG00000204252ENSG00000231389ENSG00000196735ENSG00000204287ENSG00000196126ENSG00000198502

Genes (8): CD74, HLA-DQA1, HLA-DRA, CIITA, HLA-DRB1, HLA-DPA1, HLA-DOA, HLA-DRB5
Column: SCT3-10-50.nxml--Gene_ID

Paper: PMC7780807
